Gene lists read by software from the paper's tables and supplementary files (Rummagene). Names were converted to human gene symbols, whatever the organism studied; row order is not kept.

Genes (48): AARS1, CENPA, CENPB, CENPC, CHD3, CHD4, COIL, DBT, DLAT, DLST, EXOSC10, EXOSC9, FARSA, FARSB, FBL, HARS1, IARS1, MORC3, NARS1, PDHX, POLR1A, POLR2A, POLR3C, POP1, PSME3, RNPC3, RO60, RPP25, SMN1, SNRNP70, SNRPA, SNRPB2, SNRPC, SRP14, SRP19, SRP54, SRP68, SRP72, SSB, TARS1, TOP1, TRIM24, TRIM28, TRIM33, UBTF, XRCC5, XRCC6, ZNRD2
Column: JDE-51--s003.xlsx-Sheet1-Unnamed_1

Paper: PMC11483899
